Paper: PMC4614854
Gene lists read by software from the paper's tables and supplementary files (Rummagene). Names were converted to human gene symbols, whatever the organism studied; row order is not kept.

Column: srep15654.nxml--Symbol
Caption: motility inhibitor (SPMI). The protein abundantly expressed in the high-litter size spermatozoa was UQCRC2 (**Table 2**)  Differentially expressed (>3-fold) proteins identified with ESI-MS/MSEQTNTUBBUQCRC1SPRNRAB2AAQN-3SPMIUQCRC2
Genes (6): SPRN TUBB RAB2A UQCRC2 EQTN UQCRC1
